Gene lists read by software from the paper's tables and supplementary files (Rummagene). Names were converted to human gene symbols, whatever the organism studied; row order is not kept.

Genes (26): BST2, CUL4A, RASGRP1, ARPC1B, ANXA3, TXLNA, CHMP1B, HOXC6, RBCK1, PMP22, H2BC9, MAFB, G3BP1, SCAMP3, STXBP2, ACCS, ANXA9, DLL1, TGFBI, ACP6, ATP5IF1, ARHGEF2, SCARB1, CABLES1, RAVER1, LYPD1
Column: 1476-4598-12-156-S2.pdf-0-ID
Caption: effects of G3BP knockdown seen on cell proliferation, global gene expression in G3BP1- and/or G3BP**2**  Additional file 2: Table S1.Differentially expressed genes. Expression data from MCF-7 cells with downregulated G3BP1 and/or G3BP2 were analyzed with the limma package of R. For each gene the fold change (Log) and adjusted p-value are shown  Click here for file

Genes (29): G3BP1, BABAM2, NPEPL1, D2HGDH, ARID3A, CBS, PACSIN3, RAVER1, STXBP2, THBS1, ATP5IF1, MMS19, CUL4A, SCAMP3, IFIH1, TGFBI, PMP22, CABLES1, XRN2, ATP5MC1, ENKD1, BOP1, CHMP1B, ARPC1B, CD36, RBCK1, TOM1, LRRC47, SPESP1
Column: 1476-4598-12-156-S2.pdf-1-ID

Genes (31): ARHGEF2, H2AJ, WASHC5, MAFB, FARSA, HS1BP3, RMND5B, SLC39A8, CYFIP1, PKN1, TRIP6, HOOK2, KIFAP3, TCHH, ACCS, EIF3C, CUL4A, TTLL12, VRK3, ACP6, GSTZ1, SULF2, ALDOA, CFAP119, SLC37A1, AGR3, RBKS, ASPSCR1, TXLNA, ALG9, PGLS
Column: 1476-4598-12-156-S2.pdf-1-ID_1

Paper: PMC3866477
